Paper: PMC10866405
Gene lists read by software from the paper's tables and supplementary files (Rummagene). Names were converted to human gene symbols, whatever the organism studied; row order is not kept.

Column: aging-16-205346-s001.xlsx-senescence_tme_core_gene_91-Unnamed_1
Genes (91): ABCB4, ADAM33, AGT, APOD, ASNS, BIRC3, BLK, CBLB, CCL11, CD19, CD27, CD38, CD7, CD79A, CDKN2A, CLEC10A, COL8A2, CRTAM, CTLA4, CXCL10, CXCL13, CXCL9, CXCR5, DUSP5, EDA2R, EGFL6, EOMES, EPDR1, FASLG, FCRL3, FCRL5, FCRLA, FGF7, FOXP3, FRZB, FSCN1, GNG7, GZMB, HLA-DOB, ICOS, IDO1, IFNG, IGF2BP2, IL21R, IL2RA, IL4I1, IL6, INHBA, ITGA4, ITGA5, LAG3, LPL, LYZ, MS4A1, MYO1G, NT5E, OLR1, P4HA1, PACSIN1, PARP14, PIK3R1, PLA2G2D, PLAU, POU2AF1, PPARG, PRF1, PTPN7, SEC61G, SELL, SERPINH1, SFXN3, SIRPG, SOCS1, SPIB, SPOCK1, TBX21, TBX3, TCL1A, TGFBI, TIGIT, TINAGL1, TMEM156, TNFRSF12A, TNFRSF25, TNFRSF4, TNFRSF8, TRAF1, VCAM1, VEGFC, ZBP1, ZBTB32
